Gene lists read by software from the paper's tables and supplementary files (Rummagene). Names were converted to human gene symbols, whatever the organism studied; row order is not kept.

Genes (8): BCL11B, EOMES, FOXG1, GFAP, GSX2, PAX6, SATB2, TTR
Column: fncel-17-1114420.nxml--Unnamed_1
Caption: A panel of 12 markers (**Table 2**)  Primary antibodies for cortical organoid characterizationPAX6FOXG1TBR2TUJ1CTIP2Ki-67SATB2GFAPEMX-1TTRGSX2NESTIN

Paper: PMC10110973
